Source: Rummagene, which extracts columns of genes from supplementary tables. Genes are given as human symbols even where the study used another organism, and not in the table's order.

Genes (7): SH2B1, TPX2, CIRBP, HMMR, KBTBD7, HLF, CDCP1
Column: fonc-09-00693.nxml--Gene_stable_ID; fonc-09-00693.nxml--Gene_name; fonc-09-00693.nxml--Genes
Caption: CIRBP, HLF, KBTBD7, and SH2B1 were mRNA and one gene (SEC24B-AS1) was lncRNA. In **Table 2**  Univariate regression analysis of 8 genes and overall survival of NSCLC patients in 4 datasetsCDCP1CIRBPHLFHMMRKBTBD7SEC24B-AS1SH2B1TPX2

Paper: PMC6684755
